Paper: PMC10157989
Gene lists read by software from the paper's tables and supplementary files (Rummagene). Names were converted to human gene symbols, whatever the organism studied; row order is not kept.

Column: 40104_2023_Article_867.nxml--Gene
Caption: tubes, and stored at −80 °C. Tissue samples (100 mg) were placed in a **2**  Sequences of the oligonucleotide primers used for quantitative reverse transcription-PCRaβ-actinOccludinMUC2ZO-1PEPT1SGLT1GLUT2I-FABPIL-1βIL-6TLR2TGF-β
Genes (8): TLR2 SLC15A1 MUC2 FABP2 IL6 SLC2A2 TJP1 SLC5A1
